Paper: PMC5553588
Gene lists read by software from the paper's tables and supplementary files (Rummagene). Names were converted to human gene symbols, whatever the organism studied; row order is not kept.

Column: v1.xml-TABLE_1-Gene_name
Genes (7): KISS1 AR TAC3 PGR ESR2 ESR1 RPL13A

Column: v1.xml-TABLE_2-Unnamed_0
Genes (15): KISS1 ESR1 GNRH2 ESR2 TAC1 AR OPRK1 GNRH1 KISS1R GNRHR TACR3 PGR TACR1 TAC3 PDYN

Column: v1.xml-TABLE_3-Unnamed_0
Genes (6): ESR2 KISS1 PGR AR TAC3 ESR1
